Gene lists read by software from the paper's tables and supplementary files (Rummagene). Names were converted to human gene symbols, whatever the organism studied; row order is not kept.

Genes (24): HNRNPR EIF4A3 SNRNP200 TARDBP RBM10 PUF60 PRPF4 PRPF31 EFTUD2 RBM8A SNRPB FUS SNRPA SRSF2 TXNL4A SF3B4 USB1 U2AF1 PRPF3 PRPF8 SF3B1 CWC27 ZRSR2 SMN1
Column: v1.xml-TABLE_1-Mutated_proteins

Paper: PMC8603363
